Paper: PMC11474141
Source: Rummagene, which extracts columns of genes from supplementary tables. Genes are given as human symbols even where the study used another organism, and not in the table's order.

Column: Supplementary_Data5.xlsx-Supplementary_Table_SV-Table_SV_Differentially_expressed_genes_between_the_Streptococcus-present_and_Streptococcus-absent_groups
Genes (333): IGSF11, SLC26A4, CDH4, CHRNA3, DDC, FSD1, SLC47A2, SPINK13, ADAMTS6, SPOCK2, ADRA2A, SSC4D, GSTA1, CPS1, KRT73, OR7D2, IL40, MGAT4C, CGB8, RAB3B, ARSH, LCN15, CYP2F1, NXF3, CDHR5, XKR4, RSPO4, PGC, KREMEN2, TSPAN8, G6PD, SPTA1, CYP2C9, ABCC8, KCNJ3, DGKG, TFF3, GABRR1, CCDC190, DIRAS2, CABYR, PDE6A, REG4, MORN3, CBR1, CYP2B6, CLDN2, OTOA, GFRA2, TMEM116, CCDC3, FOXC1, PLA2G6, C11orf86, SLC9A9, CHRM5, TSPAN7, EREG, CPLX2, TMOD1, PTGR1, MDGA1, GPR15, ADCYAP1R1, F2RL2, ALPI, SULT1B1, SLC38A4, VCAM1, C11orf91, DSCAM, CGA, SULT1C2, CD177, LMO3, PAEP, ADCY10, LEF1, LGALS4, SLC26A3, ACSS3, ANXA10, TAAR1, NOTUM, KRT2, SPINK1, TMEM178A, NTS, CEL, CRABP1, TRAF1, CYP4F3, CEACAM5, OR2B6, PATL2, ARSL, SP5, AKR1B10, LTF, ENDOU, RASGEF1C, ADGRG7, CCN6, FLG, NRCAM, GBX2, PRSS2, CRLF1, ADAMTS19, RANBP3L, CCL15, TTR, METTL24, ACHE, PCSK2, SHISAL1, ENPP6, CDH17, CACNA1E, MUC2, KCNK15, SP7, CHGB, DHRS2, GCLC, TMEM72, UBE2QL1, ATP2B3, SCN4A, TAGLN3, B3GALT5, PCK1, RPE65, VCX, SOST, PLSCR2, GCLM, RNF182, HSPA1B, ALDH3A1, IGFL2, PKHD1, PIWIL2, CPT1A, MMP13, RP1L1, LRRTM2, SLC7A11, GALT, TTYH1, C7, SPINK6, SERPINA4, MARCOL, SCN9A, GAD1, RNASE10, BTNL9, SLC46A2, SYN3, TRIM31, PTP4A1, KLK6, FDCSP, IHH, FABP1, NKX2-2, GSTM3, NEU4, GSC2, DNAJB4, DCDC2, KEL, CLEC2A, VSTM4, CCND1, GRIN2A, SLITRK2, HMGCS2, HIF3A, MAP3K14, SOCS1, NINJ1, CRTAC1, SPX, LIFR, GARIN1B, TESC, PBLD, CAPN14, GFRA1, CD8B2, CALB1, C1GALT1C1L, KCNJ16, MYO1A, CYP2A13, IGFBP1, COX7A1, MUCL3, SMTNL2, CD300LG, RERGL, C8G, PRSS51, VSTM2L, REG1A, SFTA2, TXNRD1, NTRK2, CAGE1, PDE10A, KLK12, DYNAP, SLC38A8, AKR1C1, CAMK2B, F3, ORM2, KLK14, KCNJ6, CLDN6, SEC14L6, APOH, JAKMIP2, TSPAN11, COL16A1, TMEM35A, TLX1, KRT27, KCNIP2, PLA2G4C, SMOC1, INHBB, CLRN3, VSIG8, COL2A1, SI, HSPA1A, SMIM24, MAP2, SLC39A5, ASCL5, FGF4, STAR, KRT76, ROPN1, SYT14, KRT79, HNF4A, SLAMF9, ANKS4B, VTN, UCHL1, DLK1, PLXNA4, LBP, SNX31, RGPD1, PLA2G2A, ARHGAP36, RYR3, STXBP5L, LRRC19, ELOVL2, AGT, C16orf54, HAO2, PCP4L1, MAPK4, KCNQ4, ERVV-1, KDM4E, TIMP4, OSBP2, C4BPB, CYP1A1, EPHB6, CT83, JAKMIP3, UPK2, FBXW10, BAMBI, OVCH2, ALB, SHISA7, HAL, ASTN1, NEUROD2, PLEKHD1, SYT2, LAMA1, LIN7A, SLC2A14, PLGRKT, CES1, KRT72, DLX1, CLDN19, ANGPTL1, KLK13, WNK4, MUC3A, GCKR, RGPD3, KRT81, LEFTY1, ANXA13, UPK1B, ODAPH, MYO7B, ABCA4, FGG, USH1C, KRT20, PNMA2, SLCO4C1, IDH1, KRT24, ADCY5, APOA1, GP2, MEGF11, ATP4B, AMDHD1, TRIM71, F13B, CYP4F11, SLC6A14, ADGRD1, TF, LRRC4C, GAB4

Column: Supplementary_Data7.xlsx-Supplementary_Table_SVII-Table_SVII_List_of_genes_from_the_black_module
Genes (278): NKX3-2, SCN1A, HOXA10, ABCC8, PGM5, CNTFR, CRX, SRSF12, MEIOSIN, DEFB126, SLC26A7, OR1A1, ADGRB3, PCSK1, GOLGA8G, B3GALT1, XCL1, MTLN, PCDHGB1, TEKTL1, PMP22, AWAT1, OBP2B, AVP, KCNG4, BHLHA9, EREG, MYOZ1, GRIN2B, RXRG, SSTR3, SPANXB1, FILIP1, CBLL2, LPAR4, ANGPTL7, PCDHB11, SELENOV, SPANXD, PRAMEF10, RGR, OR7E24, GNG4, NOG, OR2AT4, CTXN3, IGDCC4, MYL10, TRIM6, DEFB121, SLC14A2, CASQ1, CHD4, PGA3, OR1D2, OR11A1, KCNK16, IL36G, SPANXN2, ARX, SPRR4, NKX2-1, CXorf66, MYBPHL, OR4Q3, ZNF660, HNRNPCL2, FADS6, GCSH, ST8SIA4, CUBN, CPNE4, SLC29A4, TMEM52B, GOLGA8F, DOK6, IGSF11, FGF17, NCAM1, H1-8, ZNF536, SBSPON, ZNF385B, SCN9A, KCNIP4, SIT1, C11orf87, ZNF696, LCN15, OOSP2, ARMC12, THPO, EGFL7, SLC22A6, MT1HL1, PCDHB2, SDC2, ROR2, SPMIP5, FYN, MICOS10-NBL1, AMBN, HOXA9, HOXA11, GIP, SYT4, TMEM247, CRH, COPS5, FABP9, PAX4, SCN7A, DUSP26, OR10V1, NAV3, ANP32D, IZUMO2, FGF23, RUNDC3A, MAGEB2, SOX3, PRR23B, FGF16, MAL, MDGA2, WNT8A, FUT9, SIAH3, TYR, CFAP57, CENPVL3, OR7C2, SPRR5, RIPOR2, EIF5AL1, ZNF385D, LGALS12, KIF19, THBS4, GRIA3, MBIP, GJC2, POMC, LGALS13, SLC18A3, OR8D4, COL23A1, NDRG4, RGS20, LRRC10, ZNF735, IL31, MT1H, LACTBL1, CA7, TYRP1, HPCAL4, CFAP161, TFAP2D, KRTAP5-3, CLDN5, RFX6, SMCP, FST, LYZL6, TMEM252, RND2, CDH20, SNTB1, TMEM225, DPPA3, RIDA, H2BW1, ADIPOQ, PROKR1, OR8G5, DBN1, TENM3, MFAP2, CKM, SLC35G4, IGSF1, MT1F, POU5F1B, SLC22A31, KCNV1, ERC2, OR1K1, PRAMEF15, KCNN1, MPC1L, MAGEC3, DGKK, TEX13D, TMEM101, FABP7, TAAR5, SOX6, NEUROD1, GDF2, ZSCAN10, TMEM233, MCF2, PARVG, KCNJ1, SLC38A4, HOXC9, CYTL1, LDOC1, PCSK1N, SLC6A13, BASP1, IGSF23, CERS1, PCDH15, CHAT, OPN5, EPHA8, DYNLRB2, LEUTX, LRCH2, PPP1R17, SLC6A5, CSMD3, SLC33A2, PPP4R3C, USH1G, NTRK2, B4GALNT1, SPANXC, OR6K3, OR4D9, KCNJ13, OCM2, SRL, MMP16, SPMIP8, RALYL, TENM1, CTXN1, SYT14, MYOZ3, TUBB4A, NKAIN1, C18orf63, ACTRT1, VIM, PRAMEF18, HBQ1, FOXG1, CYLC2, RFPL2, CABS1, TRIM75, CSMD1, UNC5C, DEFB104B, CSRP3, TRIM60, APOA1, CIBAR1, OLFM3, NOBOX, TMEM59L, DPPA5, CELF3, TNP1, OR4X1, SLC10A2, CHST2, ATP6V1H, GPX5, MT1A, TTYH1, PCDH9, TPH1, SLC17A6, GFRA4

Column: Supplementary_Data8.xlsx-Supplementary_Table_SVIII-Table_SVIII_List_of_genes_from_the_brown_module
Genes (212): AMHR2, PPP1R3A, ADAMTS20, CDH18, METTL24, NKX1-2, SORCS2, TUBA3E, IDH1, SHISA8, SEPTIN14, POTEG, UNC45B, PREX1, ZNF282, PATL2, CHKA, PLPPR3, CPLX2, DUXA, MAGEC2, OR2B3, ERICH3, RGS7BP, AZU1, SLC6A2, GUCA1B, HTR3B, GRIA4, BMX, TRMT10A, CABP7, MAGEB6, SPRY3, MYO1H, BAALC, FRMPD4, HAND1, ALPG, SRSF8, DACH2, MAB21L3, SSX5, EPHA5, ZNF66, GOLGA6L6, RASGEF1C, NCALD, SSX1, TMLHE, ZSCAN5B, NIPSNAP2, ATP6V1C1, FSTL5, TP53TG3, PRKAG3, WNT9B, CHRM5, GAP43, SERHL2, RFPL4A, KRT76, DEFA5, C2orf80, MAGEA2, CSPG5, ATP1A2, ZDHHC19, GRID2, OR5T2, ZNF610, INTS8, CERT1, SLC5A12, FGF3, OR11H6, ESR2, AZIN1, KMT5B, XAGE2, FGF4, MYOT, TMEM184B, SLC39A8, MTMR7, MAGEA8, GRIK1, MCHR2, PGPEP1L, LRIT2, NLRP4, FRMD7, POTEI, INSL6, STYXL2, TESMIN, MAGEA2B, PON1, LAMTOR3, POTEM, SSX4, FGF19, SYCP1, CPNE3, PRAMEF19, PRSS56, PRKAR2B, XPNPEP3, LRRC69, PEG10, CIMIP4, CELA1, CHRND, FXYD1, MGAT4C, TMEM114, SLC27A6, SNX31, CCDC197, CCNA1, GABRR1, PPP6R3, TUBA3C, CSNK1E, SLC16A12, STK3, POTEE, MMP26, NGFR, GIPC3, CFHR4, RXFP1, LYG2, TRIM48, LOC102723475, MYCN, CCND1, DDIT4L, SUSD3, COX8C, UCP1, APOD, KDM4F, SOHLH2, BSND, ANO1, ABHD12B, SLC17A7, MCMDC2, CCKAR, SVOP, TRIM43B, CADM1, PENK, CSAG2, ADCYAP1R1, ASB15, RFPL4AL1, RAX2, ZNF722, DCAF8L1, BSN, ZNF704, PNMA5, MKX, DDX17, PHYH, ANKRD7, CLEC2L, ZNF676, GJB7, CDHR1, KMO, OR2C1, LRBA, KDM4E, DNAL4, TPD52L3, SDK2, GAGE2A, RAB30, POTEH, DEFA6, ZNF730, USP26, OR56A3, LRP2, SSX4B, SPATA16, FTHL17, FRRS1L, CEP85L, CAVIN4, PRSS37, TRIM43, XAGE3, CARD18, TMEM65, OR52K1, LTO1, FRG2, PHF8, CECR2, LAMB4, MYO18B, ZNF257, BRDT, PEX2, BICD1, HES2, CCDC3, SPZ1

Column: Supplementary_Data10.xlsx-Supplementary_Table_SX-Table_SX_List_of_genes_in_six_clusters_identified_by_time_series_analysis
Genes (211): SLAMF8, PPM1E, AKNA, BEX4, LTF, CXCL3, REDIC1, RASGRP2, PCDH1, CACNG6, OSCAR, RP1, CCN2, HSD17B14, ACSS1, ERICH2, HSPA5, GAA, SLAMF9, BNC1, KCNQ4, ARHGDIG, MATN4, FOSB, MEGF6, CXCL8, NMNAT3, STEAP2, FUT1, TCP11L2, JAK3, TRIB3, CCDC196, PTGDS, ERFE, ARMC3, DUSP15, MB, FNDC4, CHAC1, CPEB1, ATP1A2, SHISA2, KISS1R, DENND1C, TMEM255B, ISLR2, WFDC2, SGSM1, PPFIA4, DDR2, CPAMD8, SLCO1C1, IGDCC4, VPS37D, RRAGD, OPRL1, PCK2, PNMA6A, TUBB2B, HTR2B, PTH1R, NRTN, CAPSL, GABRG1, DLX3, LMTK1, IFNA1, F2RL3, BHMT, GSTM2, PTX3, SLC43A1, CHAD, DDIT3, COL6A2, NCAN, NGF, HRK, HCK, UNC5B, CCNP, NTF4, TMC8, SKAP1, NOXA1, NPAS1, SDR16C5, RAB11FIP4, STRC, GPR150, EGR3, KNDC1, STC2, LCN2, DMGDH, PRSS33, MYCL, EFCC1, TNFRSF1B, IL1B, UNC5D, BEX2, RBPJL, RGS11, CXCL1, CERS4, EGR1, P2RY6, NKX2-8, NOD2, NPHS1, DMKN, MLXIPL, ULBP1, FIBIN, ACP5, TMEM169, S100P, IGFBP1, CCL20, CD22, SRCIN1, STAP2, TXNIP, PDGFB, TNFRSF9, TMEFF1, RENBP, EDN2, CYRIA, TSLP, PPP1R14C, GDF15, OVCH1, RYR1, FGF21, ADRA1D, KLHDC7B, KCNJ11, FXYD4, CYP1A1, CTH, C7orf57, SOWAHD, PLAC1, SMC1B, PLA2G3, STEAP1, LOC124902312, WNT11, KIAA1755, SHC2, STK32A, CGB7, LINGO1, VTCN1, ASNS, ADAMTS14, SLC16A1, RELB, ADM2, IL1A, CXCL2, HKDC1, INHBC, PTPRH, PRPH, PRKCB, SLC45A1, WIPF3, ABLIM3, PRODH, SH2D2A, SH3BP2, HID1, MYCBPAP, TMIE, CSTA, UBE2L6, RIMS3, CROCC, DERL3, TMEM45B, HSPA8, CRYBG2, SCN4A, SACK1E, HERPUD1, SLC22A31, CD38, INHBE, CDH15, NIBAN1, MOV10L1, SBK2, PDE9A, G0S2, LRATD2, NUPR1, KLHL30, NECAB2, ATF3, KLF15, MUC5B, KRT16, CHRNB4, KIF21B, FAM167A, ADGRG3, ESPN

Column: Supplementary_Data10.xlsx-Supplementary_Table_SX-Unnamed_1
Genes (5): C5, C3, C6, C4A, C2
